Gene lists read by software from the paper's tables and supplementary files (Rummagene). Names were converted to human gene symbols, whatever the organism studied; row order is not kept.

Genes (7): CD36, FABP2, MUC2, SLC1A1, SLC2A5, SLC5A1, TJP1
Column: mmc1.docx-0-Gene_name1

Paper: PMC11570941
